Paper: PMC7662072
Gene lists read by software from the paper's tables and supplementary files (Rummagene). Names were converted to human gene symbols, whatever the organism studied; row order is not kept.

Column: fphys-11-573676.nxml--Gene_name
Caption: DEGs enriched in this pathway, including TNFRSF6B, IL10, TNFRSF25, IL12RB2, IL1R1, TNFSF13B, and AMHR2 (**Table 2**)  DEGs enriched in Cytokine-cytokine receptor interaction pathwayTNFRSF6BAMHR2IL10TNFSF13BTNFRSF25IL1R1IL12RB2
Genes (7): AMHR2 IL10 IL12RB2 IL1R1 TNFRSF25 TNFRSF6B TNFSF13B
